Source: Rummagene, which extracts columns of genes from supplementary tables. Genes are given as human symbols even where the study used another organism, and not in the table's order.

Genes (10): F11, ATP5PF, F2, F10, F5, F9, F7, F12, F8, F3
Column: TVSM_13_2460923.nxml-Table_2-Unnamed_0

Paper: PMC11812112
